Gene lists read by software from the paper's tables and supplementary files (Rummagene). Names were converted to human gene symbols, whatever the organism studied; row order is not kept.

Genes (99): SOCS3, EPHX4, RAP1A, PIGA, SLC7A1, ZNF217, MACF1, GINS1, BLCAP, HPRT1, FOXM1, MBNL2, DSEL, OTUD1, LONRF3, FRMD6, THBS1, HDAC1, PODXL, CLVS2, ZBTB4, NAA50, DVL3, PTPRB, PLAG1, ARAP2, UBL3, ACSL4, LIN9, TGFBR2, ZNF367, NR3C1, TRAK2, HOXC8, E2F8, MID1IP1, KAT2B, FOXP1, RAB8B, CEP55, TMEM182, NFIB, BMPR2, CCNA2, FXR1, CREBRF, CYP2U1, HECW2, UTRN, MED12L, QKI, TNFRSF1B, PPIF, RAPGEF2, RASSF2, SMOC1, ARRDC3, DLG5, SOX4, FZD6, LDLR, SATB2, SEPTIN3, GATA2, LCLAT1, SHCBP1, SLC6A8, ITPR1, CLDND1, PRUNE2, B3GALNT2, HIC1, NACC2, RBBP8, ENPP5, ENPP4, TRIM2, SECISBP2L, TMEM201, JARID2, HSPB8, CD22, CSGALNACT1, HMGA1, PTPRG, L2HGDH, SACK1D, RAPGEF4, MYCN, ITGA2, WNT10A, ADRB1, PRICKLE2, ARC, CHEK1, RGL1, RHOB, CFL2, COL19A1
Column: pone.0264645.s005.xls-Sheet1-gene
Caption: the target genes of the seven miRNAs, and data of 99 genes were obtained (**S4 Table**)  Online databases to predicted 99 target genes of these seven miRNAs.(XLS)  Click here for additional data file

Paper: PMC8923497
